Paper: PMC11148062
Source: Rummagene, which extracts columns of genes from supplementary tables. Genes are given as human symbols even where the study used another organism, and not in the table's order.

Column: 41467_2024_48574_MOESM1_ESM.pdf-0-antigen
Genes (11): CD80, IL10, CXCR5, IL17A, CD86, CD44, CTLA4, CD8A, ICOS, CD4, SELL
